Paper: PMC6151283
Source: Rummagene, which extracts columns of genes from supplementary tables. Genes are given as human symbols even where the study used another organism, and not in the table's order.

Column: v1.xml-TABLE_1-Unnamed_0
Genes (22): TET1, POLG2, NEIL3, POLI, POLL, PARP2, MBD4, POLG, POLD1, NEIL2, MUTYH, APEX1, ALKBH7, POLE, REV3L, POLA2, PARP1, TNFRSF10A, MSH3, POLQ, APEX2, POLN
